Paper: PMC4581331
Source: Rummagene, which extracts columns of genes from supplementary tables. Genes are given as human symbols even where the study used another organism, and not in the table's order.

Column: ijms-16-19886.nxml--Targets
Caption: [65,66], miR-342 [67], miR-375 [68], miR-378 [69], miR-429 [70], miR-455 [71], and miR-638 [72] (**Table 2**)  Tumor suppressive miRNAs in CRCK-RasRAP1BSTAT3IRS-1, VEGF, CXCR4FSCN1, LASP1TBPL1, CXCR4IGF-IR, NOTCH1Fascin-1CCK2RPDK1, AKT2, XIAP, MAP4K4NOTCH3FGFR1BMI-1Cdc42β-catenin, Rac1DNMT1PIK3CAvimentinOnecut2RAF1SOX2
Genes (11): NOTCH3, PIK3CA, DNMT1, RAP1B, VIM, CCKBR, FGFR1, KRAS, SOX2, STAT3, RAF1
